Paper: PMC10963758
Source: Rummagene, which extracts columns of genes from supplementary tables. Genes are given as human symbols even where the study used another organism, and not in the table's order.

Column: 41598_2024_Article_57865.nxml-Table_3-4-cell_FLI
Genes (15): MT-ATP8, MT-CYB, CALM2, MT-ND1, MT-CO3, MT-ND5, MT-ND4, MT-ND6, MT-CO1, MT-CO2, MT-ND2, NUCLEOLIN, MT-ND3, MT-ND4L, MT-ATP6

Column: 41598_2024_Article_57865.nxml-Table_3-Unnamed_4
Genes (16): MT-ND4L, MT-ND6, TPT1, NUCLEOLIN, MT-CO1, MT-ND3, MT-ND1, CALM2, MT-CYB, MT-CO3, MT-ND5, MT-ND2, MT-ND4, MT-CO2, MT-ATP6, MT-ATP8

Column: 41598_2024_Article_57865.nxml-Table_5-Gene_transcript
Genes (5): AGTR1, ANGPT2, H2AZ1, YWHAG, ADAMTS9
